Paper: PMC10794671
Gene lists read by software from the paper's tables and supplementary files (Rummagene). Names were converted to human gene symbols, whatever the organism studied; row order is not kept.

Column: Table_1.XLSX-Table_S2-Table_S2_Summary_statistics_for_additive_models_of_tandem_repeat_effects_on_suicide_phenotypes_in_the_PNC; Table_1.XLSX-Table_S3-Table_S3_Summary_statistics_for_interactive_models_of_tandem_repeat_effects_by_developmental_stage_on_suicide_phenotypes_in_the_PNC
Genes (6): CNTN1 CNTN2 CNTN3 CNTN4 CNTN5 CNTN6
